Paper: PMC9623974
Gene lists read by software from the paper's tables and supplementary files (Rummagene). Names were converted to human gene symbols, whatever the organism studied; row order is not kept.

Column: 12985_2022_1905_MOESM1_ESM.docx-0-ACD
Caption: Supplementary Material 1
Genes (440): NFAT5, UNG, IGLL1, G6PD, TBX1, WAS, NLRP1, SLC35C1, IL23R, IRF7, ARHGEF1, LYST, AK2, PSMB8, RIPK1, IL21, CFI, CD28, ATG4A, STAT2, CFHR4, ORAI1, DNASE1L3, MRE11, INO80, LAMTOR2, CORO1A, RPSA, CTLA4, TAPBP, LY9, TLR3, MCM10, RELA, RAP1B, TBK1, FAS, ITK, DOCK2, PIK3R1, APOL1, KMT2A, CYBC1, FNIP1, WASF2, NLRP3, CIITA, JAK1, ELF4, TGFBR2, IRF8, HYOU1, TTC7A, BLM, FAAP24, RAC2, C7, GIMAP5, POLD1, PRKDC, DGAT1, KDM6A, HMOX1, SH3BP2, TREX1, CASP10, EPG5, NOS2, SBNO2, CFH, BTK, ATP6AP1, MAN2B2, DCLRE1B, CD4, TGFBR1, C1QA, RNASEH2A, CDCA7, RFXANK, SKIC2, IL7, STXBP3, RNF168, FCGR3A, ZNF341, FERMT3, CFB, AP1S3, LYN, CFHR1, MYSM1, MDFIC, STK4, NLRP12, STXBP2, SLC29A3, RFXAP, IL10RB, LAT, EFL1, TAP1, NCSTN, CASP1, KPNA2, LCK, ZAP70, C1QC, CD79A, POLR3C, RAG1, STX11, GINS1, PGM3, IL17A, KRAS, NCKAP1L, IL18BP, IFNAR2, RORC, DNMT3B, TOP2B, TRAF3, MVK, RNASEH2C, LIG4, SP110, UNC93B1, RASGRP1, IL37, STN1, CD3G, BACH2, TRIM22, OTULIN, CLPB, FERMT1, TGFB1, PI4KA, CXCR4, IL17F, CD27, JAGN1, RC3H1, CD3D, DBR1, TLR8, ITPR3, BCL10, SLC37A4, EXTL3, TINF2, C2orf69, IL6ST, FASLG, IFNGR2, NHP2, POLD2, HAX1, CIB1, PRF1, PTEN, C1S, NSMCE3, SOCS1, ZNFX1, CDH17, USP18, RPA1, MSH6, PSMB4, DNAJC21, NOP10, PSMB9, NLRP6, DBF4, ITCH, SDHA, CDH7, TIFA, ERCC6L2, RHOH, TCN2, SHARPIN, MASP2, C2, MSN, RAG2, IL13RA1, PTPN2, DNASE2, CTPS1, AP3B1, FPR1, GFI1, NFE2L2, DSG1, CYBB, PSENEN, MAPK8, ISG15, SMARCAL1, PSMG2, POLE2, DOCK8, PIK3CA, VPS45, IFNGR1, SAMHD1, IFIH1, RELB, G6PC3, C9, ICOS, RNASEH2B, PSMB10, ACP5, SEC61A1, TNFRSF11A, TP53, LRBA, NOD2, C1R, LIG1, PSEN1, NCF4, CD46, RFX5, TERT, CD3E, IL6R, CEBPE, RHOG, CD70, TIRAP, LACC1, LIPA, SRP54, CARD8, CD8A, CFHR5, HELLS, NFKB2, REL, POMP, JAK2, PDCD1, IL12RB2, TRAF3IP2, DKC1, TICAM1, MALT1, LPIN2, CD247, CD40LG, UBA1, MAP1LC3B2, TYK2, SYK, CCDC28B, IL10, WIPF1, CFP, ITGAX, MCM4, SMARCD2, COPG1, MOGS, ICOSLG, IL7R, HCK, CTNNBL1, CSF3R, DOCK11, TPP2, IFNG, AICDA, IRF1, POLR3F, ELANE, NFKBID, FAT4, EOMES, MAGT1, GATA2, SKIC3, OAS1, CARD14, IFNAR1, TALDO1, TMC8, IL12RB1, IRF2BP2, FOXP3, TFRC, CFHR3, STAT3, NFKB1, CD19, PYCARD, RIGI, XRCC4, CFD, ADA, MTHFD1, FLT3LG, MCTS1, TCF3, UNC13D, KMT2D, TAP2, CD81, TET2, POLR3A, PCNA, ZBTB24, PSTPIP1, AP3D1, USP43, SLC46A1, SEMA3E, NCF1, WRAP53, CSF2RA, CSF2RB, C8A, BPIFA1, CDC42, CARD9, ADAM17, SLC11A1, ARPC1B, PTCRA, POLE, FCHO1, PIK3CG, DIAPH1, CD40, FUT2, MYD88, IL21R, IL36RN, TOM1, PEPD, MEFV, CXCR2, ADAR, CASP8, TNFSF9, DEF6, SLC7A7, C8G, IL10RA, AIRE, RTEL1, ALPI, FADD, C8B, ACTN1, TBX21, POLA1, NCF2, IL17RC, PSMB2, ITPKB, GAR1, SBDS, FBLIM1, CFHR2, GIMAP6, USB1, PNP, IKBKB, CCBE1, FOXN1, CD55, PMS2, CYBA, ACTB, CACNA1F, SRP72, ATAD3A, IRF9, IL17RA, IRAK1, SPINK5, ITGB2, CCR2, C3, WDR1, JAK3, PIK3CD, CD48, CHUK, IL12B, FCN3, LSM11, C5, VPS13B, C1QB, PAX1, IRF4, C6, COPA, PSMA3, CARD11, STIM1, STAT5B, BCL11B, NFKBIA, TNF, SPPL2A, BLNK, IRAK4, CTC1, B2M, STAT1, PAX5, THBD, NLRC4, NRAS, XIAP, MPO, CTSC, TNFRSF4, IRF3, ATM, SERPING1, NCOR2, TLR7, PLCG2, CD59, CD79B, SASH3, TRNT1, MR1, PARN, PRKCD, SLC39A7, TMC6
